Paper: PMC6705180
Source: Rummagene, which extracts columns of genes from supplementary tables. Genes are given as human symbols even where the study used another organism, and not in the table's order.

Column: medscimonit-25-6051.nxml--Gene_symbol
Caption: SGD compound targetsABCC2APOBATAD5BAZ2BBDNFBRCA1CALM1CBR1CBR3CBX1CCL2GFERGSK3AHMOX1HSPA5LDLRMAPK8MAPK9MAZFMBNL1MLLT3MMP9NOS2PDE5APLA2G7PPME1RAPGEF1RAPGEF3SHBGSLC5A1SLC5A2SLCO2B1SMAD3SMPD1TIM23UGT1A1UGT1A10UGT2B15ABCB11ABCG5ABCG8ADAM10ADAM17ALBALPIALPLAPOBEC3FAPOBEC3GAPOEARSABIRC5BLMCATCDK1CFTRCHRM1CISD1CTDSP1CTSDCYCSCYP2A7CYP7A1DHCR24DNMT1DRD2EHMT2GAAGLI1GLI3GLSGPBAR1GPTHSD11B2HSF1HSP90AA1HSP90AB1ICAM1IL8KCNA5KCNH2KCNMA1LMNB1NOS3NPSR1NQO1NR1H2NR1H3NR1I2NR1I3PIM2PLCG1PLCG2PMP22PRKAA2PRKCBPRKCEPTPRSPYGMRACGAP1RARARECQLRORCRPS6KA3SAE1SOD1SP1SREBF1SREBF2STK16STK33SYKTLR4UBA2UBE2IUGT1A7UGT1A9UGT3A1XIAPABCB1ABCC1ABCG2ACHEAHRAKR1B1AKR1B10AKT1ALDH1A1ALOX15ALOX15BALOX5AMY1AAPEX1APPARATXN2BACE1BCHECA1CA12CA2CA4CA7CASP3CDK6CLK1CYP19A1CYP1A1CYP1A2CYP1B1CYP2C19CYP2C9CYP2D6CYP3A4DAPK1DPP4DYRK1AEGFRESR1ESR2ESRRAF2FEN1FLT3GBAGLO1GLP1RGMNNGSK3BHDAC9HIF1AHPGDHSD17B1HSD17B10HSD17B2IDH1KDM4AKDM4ELMNAMAPTMDM2MDM4MPGNEU2NFE2L2NFKB1NFKB2NOX4NR1H4NR3C1OPRD1OPRK1OPRM1PAFAH1B3PIM1PIP4K2APNLIPPOLBPOLHPOLIPOLKPON1PPARAPPARDPPARGPREPPTGS1PTGS2PTH1RPTPN1RAPGEF4RELARGS4RXRASIAESLCO1B1SLCO1B3SMN1TDP1TOP2ATP53TYRUGT1A3UGT1A4UGT1A8USP1XDH
Genes (225): ABCB1 ABCB11 ABCC1 ABCC2 ABCG2 ABCG5 ABCG8 ACHE ADAM10 ADAM17 AHR AKR1B1 AKR1B10 AKT1 ALB ALDH1A1 ALOX15 ALOX15B ALOX5 ALPI ALPL AMY1A APEX1 APOB APOBEC3F APOBEC3G APOE APP AR ARSA ATAD5 ATXN2 BACE1 BAZ2B BCHE BDNF BIRC5 BLM BRCA1 CA1 CA12 CA2 CA4 CA7 CALM1 CASP3 CAT CBR1 CBR3 CBX1 CCL2 CDK1 CDK6 CFTR CHRM1 CISD1 CLK1 CTDSP1 CTSD CXCL8 CYCS CYP19A1 CYP1A1 CYP1A2 CYP1B1 CYP2A7 CYP2C19 CYP2C9 CYP2D6 CYP3A4 CYP7A1 DAPK1 DHCR24 DNMT1 DPP4 DRD2 DYRK1A EGFR EHMT2 ESR1 ESR2 ESRRA F2 FEN1 FLT3 GAA GBA1 GFER GLI1 GLI3 GLO1 GLP1R GLS GMNN GPBAR1 GPT GSK3A GSK3B HDAC9 HIF1A HMOX1 HPGD HSD11B2 HSD17B1 HSD17B10 HSD17B2 HSF1 HSP90AA1 HSP90AB1 HSPA5 ICAM1 IDH1 KCNA5 KCNH2 KCNMA1 KDM4A KDM4E LDLR LMNA LMNB1 MAPK8 MAPK9 MAPT MBNL1 MDM2 MDM4 MLLT3 MMP9 MPG NEU2 NFE2L2 NFKB1 NFKB2 NOS2 NOS3 NOX4 NPSR1 NQO1 NR1H2 NR1H3 NR1H4 NR1I2 NR1I3 NR3C1 OPRD1 OPRK1 OPRM1 PAFAH1B3 PDE5A PIM1 PIM2 PIP4K2A PLA2G7 PLCG1 PLCG2 PMP22 PNLIP POLB POLH POLI POLK PON1 PPARA PPARD PPARG PPME1 PREP PRKAA2 PRKCB PRKCE PTGS1 PTGS2 PTH1R PTPN1 PTPRS PYGM RACGAP1 RAPGEF1 RAPGEF3 RAPGEF4 RARA RECQL RELA RGS4 RORC RPS6KA3 RXRA SAE1 SHBG SIAE SLC5A1 SLC5A2 SLCO1B1 SLCO1B3 SLCO2B1 SMAD3 SMN1 SMPD1 SOD1 SP1 SREBF1 SREBF2 STK16 STK33 SYK TDP1 TIMM23 TLR4 TOP2A TP53 TYR UBA2 UBE2I UGT1A1 UGT1A10 UGT1A3 UGT1A4 UGT1A7 UGT1A8 UGT1A9 UGT2B15 UGT3A1 USP1 XDH XIAP
